Paper: PMC9866461
Source: Rummagene, which extracts columns of genes from supplementary tables. Genes are given as human symbols even where the study used another organism, and not in the table's order.

Column: ijms-24-01383.nxml--Target
Caption: levels have been developed and tested in vitro and in preclinical models (Figure 1, **Table 1**)  NOTCH1 pathway targeting strategiesUSP7γ-secretase complexNOTCH1DLL4ADAM17MAML1NOTCH Ternary complex (NTC)SERCAPOFUT1
Genes (6): ADAM17, DLL4, MAML1, NOTCH1, POFUT1, USP7
